Paper: PMC12220362
Gene lists read by software from the paper's tables and supplementary files (Rummagene). Names were converted to human gene symbols, whatever the organism studied; row order is not kept.

Column: 41065_2025_492_MOESM1_ESM.csv--probes
Genes (610): EIF6, ABCA10, GMPPA, TNS1, THSD1, PEAK1, RABIF, ACADL, PSMB4, ROR1, AOC3, GGCT, CBLC, NPR1, DENND3, TACC1, RAMP3, JPH4, MCTS1, COA4, SMCO3, DLC1, DCC, TMEM182, ESAM, GPX3, ART4, CLEC14A, PREX2, UQCC2, AUP1, CLDN18, TOP6BL, NOTCH4, S1PR1, CRTAC1, GRID1, SPTBN1, GALNT18, GOLM1, STARD8, RTKN2, VIPR1, SOX5, FRY, PGR, ADAMTS1, ADAMTS8, POLR2H, PLCL1, STARD13, CDH23, ADAMTSL4, SORBS1, SLC14A1, KLF6, WFDC1, SNRK, RANBP3L, RAB40A, CNPY2, LDHA, LAMP3, PID1, AGTR2, ABCA6, CYC1, P4HB, KLF13, GPM6A, EPM2A, CSRNP1, BZW2, JAM2, RGS9, CLDN5, POLDIP2, PODXL, PTGDS, SLC50A1, PCDHGA12, PCGF1, CISD2, LPL, KL, GRIK4, MMRN1, PTPN21, RBMS2, CYGB, FOXF1, CLEC1A, LGI3, GIMAP8, TRAP1, PCSK5, HBB, HIGD1B, PTPRB, PIK3R1, SLC35B1, FAM107A, DNAJA3, RSPO2, PDE2A, TCF21, A2M, KIF17, ACE, FOXO1, THBD, USP12, SYNC, INMT, MAOB, SOX7, PALD1, PRICKLE2, NEGR1, ADRB1, RHOJ, SMAD6, NHSL1, FRMD4A, MDH2, RADIL, P2RY14, GFRA1, VEPH1, DIXDC1, PALMD, PPP1R14B, EFNA4, RUNX1T1, PCDH12, FOSB, SLC6A4, CPED1, GPM6B, SELP, SMUG1, GSTM5, MTMR10, PSMB5, GORASP2, TSPAN18, NPR3, PRX, LEPR, ADCYAP1R1, ENO1, SORBS3, FAM13C, FLT4, SCN7A, GHR, EMP2, POLR1C, MAP3K3, STX12, CDH5, CALCRL, ATP1B2, CCDC85A, KRTCAP2, MDGA1, SFTPC, GUCY1A2, B4GALT3, ENG, OGN, WWC2, RSPO4, FGFR2, BMPER, PLSCR4, POP7, EFCC1, SGCA, VSTM4, NHSL2, HEG1, BNIP2, FGF2, MEOX2, CPB2, FABP4, NPNT, B4GALT2, ITPRIP, IGSF10, SEMA6D, FZD4, TIE1, GLDN, MMRN2, ARHGAP24, PKNOX2, SVEP1, GPIHBP1, PROS1, WIF1, ASPA, SCNM1, CFP, GDF10, SECISBP2L, ARC, HMBS, PPM1F, SASH1, CYP2U1, GPBAR1, CNOT11, CRYAB, HSPA12B, DPYSL2, ROBO4, PRDM5, TGFBR3, TLL1, VWF, EMCN, MYH10, ADH1B, MYZAP, CXCR2, TRAF4, SYNPO, KLF9, FOXN3, GAS6, EIF3I, MCEMP1, RILPL2, NPM3, DOCK4, COL6A5, NEDD9, FAM162B, APBB1, SLC19A3, OCIAD2, RBMS3, MANF, SYNPO2, PTRH2, C14orf132, MRTO4, IL33, KLF4, TSPYL1, MDK, METTL1, PLAC9, BCHE, ITIH3, SHANK3, EBF1, FERMT2, UPK3B, MSTO1, LDB2, LRCH1, SCN2B, MCC, MYCT1, ABCA9, TMOD2, SEMA3G, ATP1A2, PLEKHH2, P2RY1, DKK2, AHNAK, ADCY4, LIN7A, FOXF2, AFAP1L1, MFAP4, RAPGEF4, FBLN5, CRIM1, COL6A6, TBX3, PTPRM, KCNAB1, FAM110D, ADARB1, HECA, LMO2, C8orf76, GNL3, TOM1L2, PDE5A, AKAP7, ERG, RAMP2, HLX, NME1, CA4, SIRPB1, SUSD6, MFAP3L, PHACTR2, GRIA1, ADPRH, NFASC, ABHD6, LRRC2, MS4A2, TOX2, ITM2A, SPARCL1, CLIC5, SULT1C4, HPSE2, NOVA2, DNASE1L3, CCL14, TBX4, KCNA5, CD34, TMEM47, SCUBE1, FXYD1, MTX1, SBSPON, EIF4E3, FMO2, FLAD1, LRRC32, GAB1, PHACTR1, GATA6, KCNT2, TMEM88, PIEZO2, HMCN1, MYOCD, SNX1, SMYD5, KCNK3, POLR2J, SLC5A9, GNAQ, GPR146, C7, CFD, NECAB1, ANKRD1, GFRA2, LRRC36, EFNA3, LSAMP, FAM124B, CNKSR2, OTUD1, PTH1R, TMEM100, NAA10, PYCR1, CTIF, HOXA5, CCT3, GPC3, FAT4, AFF3, TLCD1, TBX5, NMUR1, HHIP, PDE8B, TMEM177, AP1S1, ABI3BP, AGER, ALDOA, DACH1, TMEM204, EOGT, FEZ1, SLIT2, CCL23, NSUN5, RASIP1, CASQ2, PDLIM2, HSPB6, PEAR1, LGI4, CALCOCO1, RAI2, NDST1, RXRG, LATS2, KANK3, CD36, MOCS1, MRPL9, ZNF366, KLF2, ABCG2, EPAS1, TGM1, COLEC12, TAL1, SYNM, AMOTL1, JTB, RGCC, EML1, SLC24A4, CASS4, RORA, FGD5, MRPL24, WFS1, RASGRF1, ALDH18A1, PECAM1, SH2D3C, TBX2, NATD1, CPA3, CYYR1, C1QTNF7, PRG4, ST8SIA6, ACVRL1, SRPX, PCDH17, CA3, ZNF423, IQSEC3, CCDC141, PCDHGC3, RCAN1, ARHGEF15, PDZD2, SSTR1, FGFR4, TACO1, CCDC50, FRMD3, PFDN6, PDIA4, F8, NDRG2, QKI, GPD1, MRPL15, SCN1A, ARHGAP31, AGPAT4, ANGPTL1, KAT2B, PRDM11, N4BP1, GRK5, SYNE3, AGTPBP1, NME4, NOP16, SH3BP5, TRUB2, ABCA8, ILF2, SLC12A4, PRKCH, PPP1R35, SSBP1, LRRN3, EDNRB, TIMM17A, HMGCLL1, CCDC152, ANO2, REM1, MASP1, BLOC1S4, VASH1, ITGA8, SEMA6A, CCDC167, ADRB2, ROBO2, PPARGC1B, TNNC1, STXBP6, CORO2B, ZBTB16, CD93, CCDC69, TTC28, MGAT3, RNF144B, PDZD11, FCN3, ARHGAP6, CHRDL1, BMPR2, SPAG4, EPCAM, SNRPC, ATIC, ITIH5, HBEGF, TMT1A, SESN1, NCKAP5, SNX22, SNRPE, PSMD4, KIAA0040, ADAMTSL3, BTNL9, CDH13, TFB2M, CAT, CAV1, KANK2, TGFBR2, C1QTNF2, LTBP4, RXFP1, EFEMP1, MVB12B, HBA2, MTX2, PGM5, LAMC3, IQSEC1, UTRN, LAGE3, CCM2L, PRKCE, SEMA5A, USHBP1, SACK1A, CNTN6, SYNE1, SPOCK2, CCDC102B, WASF3, FHL5, BCL6B, MEIS1, ACACB, LIMS2, FRMD4B, KIF1C, FXYD6, MAMDC2, LEFTY2, ACKR1, PRKG2, LYVE1, GPRASP1, PFDN2, NTRK3, CASKIN2, GFOD1, RASL12, STARD9, SOSTDC1, FPR2, PPP1R15A, HSPB2, NXPH3, SRL, VPS72, FHL1, COX4I2, TNXB, SOX17, CBX7, ANGPT1, ARHGEF26, CLEC3B, PDK4, SLC1A1, CD101, PRICKLE1, ST6GALNAC5, SLIT3, DES, PLCE1, NTMT1, ST6GALNAC3, SCN4B, HSPB7, SIDT2, SERINC1, MYADM, CGNL1, PRKCQ, TXNDC17, PRDX4, WNT2B, CDO1, PCDHGB7, SEC14L1, DAP3, TEK, PIP5K1B, SLC39A8, DENND2A, ARAP3, ACKR4

Column: 41065_2025_492_MOESM2_ESM.csv--Unnamed_0
Genes (1058): TRIM17, SCN7A, GALNT16, ANO9, RBMS3, TMEM119, WFDC1, ITGB3, FBLN5, GDPD3, GPT, MYCN, AKR1C3, GCNT3, PCSK1, MRPL13, CHST4, KLHL4, HAS2, ITGA2, TSPAN18, RASGRF1, ABCA12, SMOC2, ENO3, C2CD4D, CD164L2, MYRF, PRG4, CAPSL, WFDC3, BACH2, SLIT3, MFAP3L, TLE6, CSAD, MT1G, C7, ACTG2, UVSSA, HEG1, CACNA1C, ADCY2, TIGD1, NEK10, SLC1A1, FHL1, COL14A1, ISM1, RGS7BP, ADAMTS7, GPA33, SLC6A20, CCDC170, CDK15, GCNT4, GLI1, IL17RD, VGLL3, NPTX1, APBB3, TTC6, TRIM46, CR2, DACT3, SRPX, APLNR, PAQR8, MYLK, S100P, SOX8, TF, B3GAT1, KAT2A, NHSL2, TENM4, ZNF521, WDR86, MMP16, CEBPA, DKK3, ENPP3, NUAK1, THSD7B, S100A2, HMCN2, CFAP58, CHKB, CABYR, MYADM, CCDC8, OMD, C4BPB, KLK10, PSRC1, CNIH3, ANPEP, NHS, GLDN, NECAB3, ADORA1, CPXM1, PRICKLE1, UBE2C, TLN2, MFAP5, CYP2E1, CEACAM7, UCHL1, PRAME, TSPAN8, RAD54B, CFAP43, LGR5, CACNA1G, RDM1, MMP13, CHI3L1, TRPV4, FGF14, UNC5C, FOXC2, GAS7, CLDN1, PPP1R35, CCDC154, PLCD3, LEAP2, NALCN, CCDC183, LEFTY2, HPDL, ITGA11, CYP2D6, ATP2A1, PIEZO2, ASPNAT, ILDR2, NMU, TNFRSF25, HPGD, MFAP4, ROBO2, C1QTNF3, F2RL1, SVEP1, ADAMTS16, EME2, NT5E, PRRX1, KRT6A, MYL5, NEGR1, ADAMTS12, ACAN, PCP4, PCDHGC3, CD248, MXD3, TBX4, PRSS12, ISLR2, MAPK15, SDK2, UNC5B, GHR, VGLL1, GBP6, BCAS1, KISS1R, TWIST2, CDH11, SLC25A27, B3GNT3, BNC2, JPH2, MT1A, COL6A5, ANKRD18A, ERICH3, TWIST1, CGREF1, C2orf72, SCTR, AMT, LRRC17, NPIPB11, ATP10B, ZNF257, ELN, CLSTN2, A2M, NCCRP1, FRAS1, PLIN5, LRRC69, GCNT1, SNTN, DCST2, COL11A1, PIF1, SERPINF2, SFRP1, C6, NQO1, FAM3D, AVIL, AGAP4, OGT, FGL1, MGAT5B, RSPH1, BMX, KIAA1549L, CRACR2B, GJA1, SCNN1D, VSNL1, DHRS2, EZH2, TGFBR3, CATSPERH, STX1B, GUCA1B, EFHB, SERPINE1, ANKRD34A, SCN2B, CST2, SEMA3A, SNAP25, SGCD, LRP1, ADRA1B, CAPN6, AMBP, PLXDC2, SEMA3C, ECT2L, NTM, HS3ST3A1, JAG1, PPARGC1A, COL13A1, PLN, ULBP3, SLC7A2, CARD14, GSTM5, SERPINB5, OGDHL, TACR1, PDGFD, BHLHE41, MS4A15, DACT1, LRRN4CL, ACTA2, KRT81, RYR2, CHRNA5, BRICD5, ENC1, SPOCK3, COLGALT2, LYNX1, ART4, BARX2, NEURL3, ZNF692, SLC5A1, FIBCD1, MFAP2, TCN1, CDH15, FGF2, F5, MAMDC2, ORM1, RHBDL1, PROM1, ULBP2, COL15A1, MEDAG, GAS1, GNMT, ASPN, GRIK2, CYP2S1, PNPLA7, FABP4, EFNB1, CASKIN1, KRT13, SEC31B, CST1, VTCN1, CPB2, C4B, EYA4, NID2, MYH7B, SLC16A14, CSDC2, GPR85, GFRA1, ADAMTS8, MMP2, MRAP2, COL8A1, ZNF365, CNKSR2, HEPH, CLDN8, MUC16, CDH6, SLC9A3, SCART1, STON1, CYS1, CNTNAP3, ANXA8L1, TNC, ISLR, ADRA2A, CORIN, SUSD5, KLHL17, RUFY4, SOX6, GRP, TSHZ3, CYSRT1, FOXC1, ANTXR1, NWD1, MAN1C1, FSIP2, AP3B2, LY6K, TGFB2, FBN1, CNGB1, COL21A1, GPD1, DDR2, RGL3, CILP, VSIG10L, UCN, ITGA8, SSPN, LRRN1, PGCKA1, ASIC3, SPTSSA, TENM1, NPEPL1, LRRC46, PAQR6, PCDHGA10, ITGBL1, INPP4B, FSTL1, FAM229A, MUC12, COLEC12, SEMA3D, ASCL2, PI3, COL4A2, CYP3A5, COL5A1, LAMP5, RUNX1T1, NPIPB15, C1orf56, MTMR7, AEBP1, FAM184B, KLK11, HES6, MGAM, NEIL3, MUC5AC, VCAM1, SLC15A1, TREML2, PCSK5, PAEP, RPS7, GPC6, EFNB2, ZFAND1, ATP1A2, NPR1, MMP17, IVL, WFIKKN1, MS4A2, LOXL2, ITGA5, MSH5, C1QTNF1, FMO2, FAM13C, CILP2, RGS22, ADH1B, PSCA, NOS1, KALRN, HSF4, AOC3, RYR1, NEB, ASGR1, SLC50A1, ZSCAN31, ERBB4, LRIG3, KCNJ12, ADAMTS17, TG, NYNRIN, GPR176, PGF, OXTR, CKS2, HPSE2, HABP2, BMPER, GEMIN2, DOC2A, SULT1B1, RASGRF2, COL5A2, LRRC31, EFNB3, GZMB, ZNF385D, CLMP, GPC3, JAKMIP3, ADAMTS1, SPOCK1, CCL17, EPHB6, PCYT1B, PLAT, MYO16, HOXB5, TP63, SAA1, PTHLH, MTHFD2L, HOXB6, ZHX1-C8orf76, SUCNR1, NTRK3, ZDHHC11B, EEF1A2, C5AR2, DNER, COL22A1, MAMDC4, CX3CR1, FOXF2, LIME1, SRL, ITIH4, CARNS1, PRSS53, MGAT3, COL6A3, CD82, SYT13, SCUBE2, LRRC4C, SORBS1, ADD2, FERMT1, SGPP2, BEAN1, ENOX1, CBR3, KCNA5, WNT10A, GLT8D2, GLI2, HAS3, FAM131B, PDGFRB, LRRC4, DNAJC12, VCAN, OLFML2A, NOXA1, LAGE3, SYT2, EID3, VSIG1, ANO1, APOD, CPZ, MEGF11, RAI2, TPPP3, FAM180A, GABRP, NFIX, ARHGEF39, PRDM6, KLF15, IL13RA2, ZYG11A, COL8A2, PIP5KL1, SLC27A5, CAMK2N1, VTN, MXRA5, GSDMA, COL12A1, FNDC1, PGR, LUM, F13A1, FJX1, TMED6, SEMA7A, RSPO2, COL4A1, SMKR1, TXNRD1, GATA6, WLS, CALB2, SFTPB, MST1, PGC, ODC1, CCDC150, CFAP61, RNF183, TMEM200A, PCSK2, TNFSF11, LAMA2, VAT1L, PRKG1, SULT1A2, CSF3, SYTL2, EYS, CEACAM6, MPPED2, CNN1, TMEM169, SULF1, MAP3K19, PRRG3, SEMA5A, EMC9, GPC5, SGCA, RDH10, SPARC, ADAM12, SYNPO2, OSGIN1, COL17A1, TRPV6, COL10A1, GPS2, CDK5RAP3, DDIT4L, GKN2, PGBD5, GOLGA8A, CD109, PDZRN3, SLC4A11, NLGN4X, RECQL4, CYP2D7, GLTPD2, CENPT, ATOH8, MGP, TNXB, DRC7, NUF2, POLR3H, ATP6V1B1, SCARF2, MYLK3, OLFML2B, EPHX1, BICC1, THBS2, SERPIND1, PILRB, DMBT1, TPSB2, ORC6, PRELP, FMOD, C6orf52, SLC2A12, ASB16, NTNG2, NR4A3, NUDT11, TSHZ2, FBXL7, TMPRSS9, ANK1, EGR3, CPXM2, GNLY, HSPB6, RSPO3, DPY19L2, TBX5, CREB5, RGS4, THY1, PRRT2, LYG1, BGN, CACNA1H, SYT8, INHBA, EDARADD, ARNT2, EBF2, CCDC141, SERPINA5, NGF, HSBP1L1, AKR7A3, GATA5, ECM2, FIBIN, SLC5A8, KIT, CABP4, PDGFRA, HSPA12A, TAGLN, PLSCR4, DCN, PTPN13, NTNG1, CASQ2, LAMA1, RCOR2, MMRN1, PPOX, PCP2, PMEPA1, ZNF853, MACROD2, ZNF423, ACTN1, BHLHE22, FRMD6, CYP2C18, CFHR3, BGLAP, DES, FGFR2, FAM216A, ACYP1, TRPC6, SPMIP6, BOC, KLK13, L1CAM, CDH17, ZNF789, VILL, LTBP1, IGSF10, LAT, CPT1B, PODN, YJEFN3, HILPDA, DCHS1, PEG3, GREB1, NPIPB5, AIFM3, SLC5A2, POF1B, CFAP57, SLC23A3, AMY2B, NID1, ACKR4, TMEM256, PXDN, TCF21, MMP10, PCDHGA12, TROAP, MACC1, ADAMTS2, KLHDC9, CA9, NEXN, ADHFE1, KCNAB3, POSTN, PLXNA4, SHISA3, CLDN16, PAK3, GPR27, IZUMO4, LOXL4, SHROOM4, DIO2, SIGLEC6, PKNOX2, TPSAB1, ADCK5, MMP3, RPS21, PLA2G12B, KRT23, IRX5, CXCL6, HOPX, HP, PRODH, PAMR1, CACNA1I, GPR161, PACRG, CATSPERB, COLEC11, AMPH, TSACC, MSS51, ACKR1, SRPK3, CES1, GALNT15, PABPC1L, TSPAN9, TEKT1, FBLN2, ZG16B, COL4A6, LTBP2, ADAMTS15, BMP7, LAMC2, MAST1, MMP11, CALD1, KLHDC8A, TM4SF4, MYBL1, VEGFC, ARL6IP4, PDLIM3, ABI3BP, THBS1, CES4A, ASPG, TDRD5, SPON1, TTC32, SFRP4, KRT17, MESP1, HCAR2, ATG9B, CLIP2, PPFIA2, SLCO2A1, PHPT1, GXYLT2, LDHD, TIMP3, ABCA13, ADH6, PTGIS, GREM1, E2F5, MCC, KDR, ITGA6, PIGR, SLC16A12, PLA2G6, ZBBX, COMP, GFRA2, CHODL, DSC3, RNF207, LRRC55, MRPS28, UBE2T, DDX39B, PLA2G4D, DUSP23, FILIP1L, SCGB1A1, SULF2, AKR1C1, PCDH7, HAL, AMPD1, ATP6V1C2, CCNL2, MMP1, FZD1, IGF2, LMNTD2, NEURL1, MTCL1, VWA3B, CENPA, EMILIN1, ECM1, SUGCT, ANGPTL1, CDRT4, F2R, GUCY2D, EVPLL, HCN3, CIMIP1, TRIM29, MATN3, GLDC, GRIK5, SLC10A5, PITX2, COL1A1, PTPRD, IGFL2, KCND3, ZNF474, WNT7A, MAP1B, LY6G5B, SCN3A, BHMT2, TMEM158, SSC5D, FUT6, C8orf76, LRFN5, MEOX1, RTN4RL2, TNN, LGALS4, HMGB3, MOXD1, PTPRN2, KIFC2, CEACAM5, SULT1C4, TSTD1, HSD17B2, GKAP1, MEOX2, TRABD2B, DLG2, ATAD3B, FAM24B, C1QTNF7, IQSEC3, MMP14, ZFPM2, POMC, UMODL1, RND1, GSTA1, ZNF726, KRTCAP2, DPM3, GGH, GALNT5, SYNDIG1, RERG, MSI1, ANKRD36C, FMN1, DPYSL3, COL3A1, RET, COL1A2, CXCL5, TIMP2, GRIK4, FLNC, BHLHA15, WSB1, DIRAS3, DNA2, NUDT13, LDLRAD3, SCD5, AMOTL1, AKR1C2, LCN12, ORM2, APCDD1L, FBXO43, HTRA1, RAB26, ANGPTL2, KCNK15, TMEM52, UCN3, LGSN, HYKK, SLITRK6, ARTN, NUP210L, LSMEM1, HHIP, PPFIA4, SFRP2, HTR2B, CUZD1, YBX2, CAPN13, DCST1, LOXL1, AXL, ABLIM3, IYD, HOXB3, LMOD1, FAM216B, SLIT2, CACNA1F, SLC25A21, PLIN4, ANXA8, RXRG, IL22RA1, OGN, MUC6, ROR2, GABRB2, CLDN9, FGF7, KCNE4, NPTXR, HMGA2, NR0B2, DEPDC7, CXXC4, TUBA4B, GOLGA8B, SYT16, FOXL1, AZGP1, RASD2, HHIPL1, GALNT10, HR, ZNF486, COMTD1, CIROZ, MYO3B, FSTL4, LTF, F2RL2, FCGBP, ZEB1, SLC22A31, ASPHD2, CNGA3, SOX9, RANBP3L, FOXQ1, CXCL12, FCER2, GJB1, GRID1, LRRC15, DUOX2, FN1, LOX, FAT4, PCDHGB7, AKR1B1, ERN2, OLFML1, CYTH3, CD207, TMEM213, PCDH19, NGFR, SLC9A2, BCHE, TPM1, IQGAP2, AGAP6, DBH, PTPRZ1, NXPH3, C14orf132, FBLN1, FOSB, HSPG2, CXCL14, TSPAN2, AQP5, NTN1, COL6A2, CLDN18, MRGPRF, LSAMP, FBN2, ALDH3A1, ADAMTSL1, TMEM132E, ADAMTSL2, CPA3, GADD45G, CCDC80, MYH11, NPAS3, CYSLTR1, CDK3, ZNF695, ONECUT2, DNAH9, UQCC2, CBR1, LTB4R, AADAC, CMBL, NOTUM, ABCB6, TMEM130, MSRB3, MYOCD, C1QTNF2, DNHD1, KRT5, SNAI2, CEMIP, ITGB8, TCF4, GJB3

Column: 41065_2025_492_MOESM4_ESM.csv--id
Genes (48): IGSF10, NTRK3, TBX4, RASGRF1, CASQ2, ATP1A2, COL6A5, RBMS3, FMO2, PKNOX2, GHR, TCF21, SGCA, CPA3, ADH1B, MFAP3L, SCN7A, C14orf132, FGFR2, ABI3BP, GSTM5, HPSE2, MYOCD, KCNA5, ITGA8, RAI2, GFRA1, ADAMTS8, GPC3, ROBO2, MS4A2, MFAP4, OGN, ACKR1, FBLN5, LSAMP, NEGR1, DES, C7, FHL1, MAMDC2, PRG4, AOC3, C1QTNF7, CLDN18, NHSL2, A2M, SLIT3
